Paper: PMC3220006
Gene lists read by software from the paper's tables and supplementary files (Rummagene). Names were converted to human gene symbols, whatever the organism studied; row order is not kept.

Column: cc9324.nxml--Cytokine_pg_ml
Caption: levels over time (3 days after admission and antiviral treatment) showed a decrease of IL-**6**  Serum cytokine levels at admission and 3 days later in nvA(H1N1)-ARDS group survivors versus nonsurvivorsIL-6IL-8IL-9IL-12IL-15IL-17IP-10TNFαIFNγ
Genes (5): IL9, IL15, IL6, IL17A, CXCL10
